Paper: PMC3936936
Gene lists read by software from the paper's tables and supplementary files (Rummagene). Names were converted to human gene symbols, whatever the organism studied; row order is not kept.

Column: 1297-9686-46-14-S2.xlsx-Additional_file_2-Gene_Symbol
Caption: The list of putative candidate genes identified (symbols and full names) [see Additional file **2**]  Additional file 2: Table S2List of genes in QTL regions. All genes located in QTL regions were extracted using AnnotQTL. Putative candidate genes based on functional analysis (using IPA) are flagged in green. Putative candidate genes involved in networks of interactions between products from genes located in different QTL regions are flagged in red  Click here for file
Genes (647): AAGAB, AAK1, AAMP, ABCB6, ABLIM1, ACAT2, ACSL3, ADAD1, ADAM28, ADAMTS15, ADAMTS17, ADAMTS8, ADCY7, ADGRL2, ADGRL4, ADIPOQ, ADRB1, AFAP1L2, AFG2A, AGBL5, AGFG1, AGPAT4, AK5, ALDH1A3, ANKDD1A, ANKFY1, ANKRD50, ANKZF1, ANP32A, ANTXR1, ANXA5, AP1S3, APLP2, APOB, ARHGAP25, ARHGAP32, ARPC2, ARRDC4, ASB7, ASIC4, ASXL2, ATAD2B, ATG9A, ATMIN, ATN1, ATP1B3, ATP2A3, ATP6V1B2, ATP6V1H, ATR, ATRNL1, B4GALT2, BARX2, BBS12, BBS7, BCL10, BCO1, BCS1L, BEST3, BLTP1, BMP10, BNIP3L, BPNT2, BRD7, C1QBP, C1R, C1S, C4A, CA8, CAB39, CAD, CALML4, CAMKK1, CAND1, CAPN13, CAPN14, CASP2, CASP7, CASTOR2, CBLN1, CCDC42, CCL20, CCN1, CCNA2, CCT2, CD163, CD1B, CD4, CDC20, CDCA2, CDCA3, CDS2, CDYL2, CENPN, CERS3, CETN1, CFAP144, CFAP57, CFAP65, CFB, CHCHD7, CHD7, CHMP7, CHPF, CHST2, CHSY1, CILP, CLCA2, CLCN1, CLCNKB, CLIP2, CLN6, CLPX, CLSTN1, CLSTN2, CLSTN3, CNEP1R1, CNOT2, CNOT9, CNPPD1, COL24A1, COL26A1, COL4A3, COL4A4, COPB2, COPS7A, COPS9, CORO2B, CPM, CPSF6, CRISPLD1, CRYBA2, CTBS, CTNNBIP1, CUL3, CYB5D2, CYLD, CYP21A2, CYP27A1, CYP7A1, DAW1, DCLRE1A, DDAH1, DENND4A, DERL2, DES, DHX33, DMAP1, DNAI3, DNAJA2, DNAJB4, DNASE2B, DNER, DNMT3A, DNPEP, DOCK10, DOCK5, DPH2, DPP4, DPP8, DPYSL2, DTNB, DUSP26, DYNLRB2, DYRK2, EBF2, EBNA1BP2, EHD3, EIF2B4, EIF4H, ELOC, ELOVL1, EMG1, ENO2, ENTPD4, EPHA1, EPHA2, EPHA4, EPHB6, ERI3, EXOSC10, EXOSC9, EYA1, FAABTP, FABP2, FAM110B, FAM124B, FAM131B, FARSB, FAT4, FBLIM1, FEM1B, FGF2, FHIP2A, FKBP1B, FNDC1, FNDC4, FOXL2, FRS2, FSHR, FUBP1, GABARAPL1, GALNT14, GAN, GAREM2, GCG, GCSH, GDAP1, GDF7, GFPT1, GFRA1, GFRA2, GIPC2, GJD3, GK5, GKN1, GKN2, GLB1L, GLCE, GMPPA, GNB3, GNG5, GNRH1, GPN1, GPR157, GPR162, GPR35, GPR55, GPT2, GRIP1, GRK7, GSTK1, GTF2B, GTF2IRD1, H6PD, HABP2, HACD3, HADHA, HADHB, HAO2, HEATR3, HELB, HES6, HFM1, HNF4G, HS1BP3, HS2ST1, HSD3B2, HSD3B7, HSPB7, HYI, IFIH1, IFNG, IFT172, IFT22, IGDCC3, IGDCC4, IGF1R, IGF2R, IL2, IL21, IL22, IL4I1, IL7, INHA, IPO13, IQCH, IRS1, ITFG1, ITGA11, ITGB6, ITM2C, ITSN2, JPH1, KBTBD13, KCNB2, KCNE4, KCNH7, KCNMB4, KCTD9, KDM4A, KEL, KIF23, KIFC1, KLF1, KLHL29, KLK7, KRTCAP3, KYAT3, LACTB2, LAG3, LAPTM4A, LAT2, LGR5, LHCGR, LINS1, LMO4, LONP2, LOXL2, LPAR3, LPCAT3, LRRC10, LRRC19, LRRC23, LRRC28, LRRC8B, LRRC8C, LRRC8D, LRRK1, LY75, LY96, LYN, LYSMD4, LYZ, LZIC, LZTS1, MAD2L1, MAK16, MAP2K1, MAP2K5, MAP3K4, MAS1, MASP2, MATN3, MCOLN2, MCOLN3, MDM2, MED8, MEF2A, MEGF11, METTL14, MFF, MFSD2B, MIGA1, MIS12, MLF2, MOGAT1, MOS, MPL, MRPL15, MRPL18, MRPL44, MRPS22, MSC, MTFMT, MTOR, MYBBP1A, MYH10, MYL10, MYLK3, MYOZ2, N4BP1, NCF1, NDEL1, NDNF, NDST3, NDST4, NEFL, NEFM, NETO2, NFRKB, NFU1, NHEJ1, NHLRC2, NKD1, NKX2-6, NMNAT1, NMNAT3, NOX5, NPBWR1, NRAP, NRBP1, NTN1, NUP107, NUP88, NYAP2, OBSL1, ODF2L, OPRK1, ORC6, P2RX1, P3H3, PAQR5, PARP16, PAX3, PCNA, PCOLCE2, PCSK6, PDCD7, PDE5A, PENK, PER2, PEX2, PEX5, PFN4, PGPEP1L, PHB2, PHKB, PI15, PIAS1, PID1, PIF1, PIGK, PIK3CB, PIK3CD, PIK3R5, PIK3R6, PKIA, PKN2, PLA2R1, PLAG1, PLEKHM2, PLEKHO2, PLG, PLS1, PNLDC1, PNLIPRP3, PPM1G, PPP2R2A, PRDM10, PRDM5, PRKACB, PRKAG3, PRKN, PRNP, PROM2, PRSS12, PRSS2, PRSS3, PSMD14, PTGFR, PTMS, PTPN6, PTPRB, PTPRF, PTPRR, PUM2, PXYLP1, QRFPR, R3HCC1, RAB10, RAB11A, RAB21, RAB2A, RAB3IP, RABEP1, RACK1, RAP1B, RASA2, RASL12, RASSF2, RB1CC1, RBMS1, RBP1, RBP2, RBP5, RBP7, RCC1L, RDH10, RETREG2, RFC2, RGS20, RHBDD1, RHOB, RHOBTB2, RNF122, RNF222, RNF25, RNF7, RPAIN, RPF1, RPL4, RPL7, RPL7L1, RPS20, SAMD13, SAXO6, SCG2, SDC1, SDCBP, SDR16C5, SEC24D, SELENOI, SELENOS, SERPINE2, SF3B5, SF3B6, SGPP2, SH3GLB1, SHCBP1, SIAH1, SLC11A1, SLC16A14, SLC18A1, SLC19A3, SLC22A2, SLC22A3, SLC23A2, SLC23A3, SLC24A1, SLC25A33, SLC25A36, SLC25A37, SLC2A5, SLC35E3, SLC4A10, SLC4A3, SLC6A9, SLC9A9, SMAD3, SMAD6, SNAPC5, SNRPA1, SNX17, SNX19, SNX20, SOD2, SOX17, SPATA1, SPEN, SPG21, SPHKAP, SPNS2, SPNS3, SPSB1, SPSB4, SRM, SSX2IP, ST14, ST3GAL3, ST6GAL1, ST6GALNAC3, ST6GALNAC5, STAU2, STC1, STK11IP, STK16, STK36, STX11, STYK1, SUMO3, SYCE3, SYDE2, SYNM, SYNPO2, SZT2, TANK, TAP1, TAP2, TAPBP, TARDBP, TBC1D15, TBR1, TCEA1, TCF7L2, TCP1, TDRD1, TENT4B, TERF1, TFDP2, TGS1, TIE1, TIPIN, TLE3, TMBIM1, TMEM125, TMEM201, TMEM214, TMEM45B, TMEM68, TMEM70, TMEM82, TNFRSF10B, TNIP3, TNS1, TNXB, TOX, TP53I3, TPH2, TPI1, TRAM1, TRHDE, TRIM27, TRIM39, TRIM41, TRIM42, TRIM7, TRIP12, TRPA1, TRPC1, TRPM2, TRPV6, TRUB1, TSPAN8, TSPEAR, TTC32, TTI2, TTLL4, TTLL7, U2SURP, UBAP1L, UBE2G1, UBE2G2, UBE2W, UBE4B, UBIAD1, UBXN2A, UBXN2B, UGT8, UQCRFS1, USP33, USP37, USP5, USP53, VAMP2, VIL1, VPS35, VWA2, WDFY1, WDR35, WNT10A, WNT6, WTAP, XKR9, XPO7, XRN1, YBX3, YEATS4, ZBTB17, ZBTB38, ZBTB44, ZC2HC1A, ZFC3H1, ZFHX4, ZNF142, ZNF326, ZNF384, ZNF423, ZNF512, ZNF513, ZNF644, ZNF692, ZNHIT6, ZWILCH, ZYX, ZZEF1, ZZZ3
